Source: Rummagene, which extracts columns of genes from supplementary tables. Genes are given as human symbols even where the study used another organism, and not in the table's order.

Genes (25): ALAS2 BCL2L1 DCAF12 DMTN FKBP5 GMPR GYPA GYPC HBZ NPRL3 OR2W3 PDZK1IP1 RBM38 SELENBP1 SLC25A39 SLC38A5 SLC4A1 SLC6A8 SNCA STRADB TENT5C TMEM63B TMOD1 TRIM58 YBX3
Column: adi0002-0041.nxml--Gene_symbol
Caption: Thirty-six genes were downregulated at least 1.3-fold after atenolol administration (**Table 3**)  Genes downregulated more than 1.3-foldSLC4A1HBZFKBP57996260 (Probeset ID)8169638 (Probeset ID)TRIM58SELENBP1ALAS2GMPREPB49SLC38A5ALS2CR2SNCASLC6A8OR2W3C16orf358118979 (Probeset ID)GYPCCSDA8149953 (Probeset ID)SLC25A39WDR40ABCL2L18084810 (Probeset ID)8003857 (Probeset ID)8125461 (Probeset ID)FAM46C7961418 (Probeset ID)8115443 (Probeset ID)7956269 (Probeset ID)TMEM63B7989193 (Probeset ID)PDZK1IP1GYPATMOD1RBM38

Paper: PMC2773526
